Gene lists read by software from the paper's tables and supplementary files (Rummagene). Names were converted to human gene symbols, whatever the organism studied; row order is not kept.

Genes (1470): ABCA2, ABCC1, ABCC5, ABCF1, ABCF2, ABHD14A, ABHD2, ABI1, ABLIM1, ABRACL, ACAT2, ACBD5, ACLY, ACO2, ACTA2, ACTG1, ACTG2, ACTN1, ACYP1, ADAMTSL3, ADAR, ADD1, ADGRL2, AFAP1, AFF1, AFF4, AFMID, AGPAT5, AGRN, AHCYL1, AHNAK, AHR, AIF1L, AIP, AK3, AKAP12, AKT2, ALDH1A1, ALDH9A1, ALDOA, ALDOC, AMD1, AMFR, AMOT, AMOTL1, ANAPC5, ANGPTL2, ANKH, ANKIB1, ANKRD11, ANKRD17, ANKRD36C, ANKRD37, ANO10, ANP32A, ANTKMT, ANTXR1, ANXA1, ANXA11, ANXA2, ANXA5, ANXA7, AP2M1, AP2S1, AP3S1, APC, APCDD1, APLP2, APOC1, APOE, AQP1, ARF1, ARF6, ARHGAP18, ARHGAP21, ARHGAP29, ARHGAP35, ARID5B, ARL6IP4, ARMC9, ARMCX2, ARPC2, ARPC3, ARPC5, ARPP19, ASAP1, ASH1L, ASMTL, ASPH, ASPN, ASRGL1, ASS1, ASXL1, ATF4, ATL3, ATN1, ATP1A1, ATP1A3, ATP5F1A, ATP5F1B, ATP5F1E, ATP5ME, ATP5MG, ATP5MJ, ATP6V1A, ATP6V1B2, ATP6V1E1, ATP6V1G1, ATP8A1, ATRX, B4GAT1, BAG1, BAG2, BAG3, BAMBI, BAZ1B, BBLN, BCAM, BCAP29, BCAP31, BCL2L1, BCLAF1, BCR, BDH2, BDP1, BEX2, BEX4, BGN, BIRC6, BLOC1S1, BLVRB, BMERB1, BMP2, BMP7, BMS1, BNIP3, BOD1, BPTF, BRD8, BSG, BTF3, BTG1, BZW1, C1R, C1S, C1orf54, C5orf15, C6orf120, CACHD1, CADM1, CADM4, CALD1, CALM1, CALM2, CALM3, CALR, CALU, CAMSAP2, CAP1, CAP2, CAPG, CAPRIN1, CARHSP1, CARM1, CARNS1, CARS1, CAT, CAV1, CAVIN1, CBX3, CCDC12, CCDC28B, CCDC50, CCDC80, CCDC92, CCN2, CCN3, CCND3, CCNL1, CCT2, CD109, CD164, CD320, CD44, CD99, CDC27, CDC37, CDC42BPA, CDC42BPB, CDH11, CDK5RAP2, CDKN2A, CDV3, CEBPG, CEBPZOS, CEP350, CFAP410, CFAP97, CFD, CFL1, CGNL1, CHCHD1, CHCHD2, CHCHD6, CHD2, CHD3, CHEK1, CHMP2A, CHMP4B, CHRAC1, CHST2, CIBAR1, CIRBP, CKAP4, CKAP5, CKB, CLCN3, CLDN1, CLDN19, CLDND1, CLIC1, CLIC4, CLINT1, CLIP1, CLPTM1, CLTRN, CLU, CMC1, CNDP2, CNGB3, CNKSR3, CNMD, CNN1, CNN2, CNN3, COA5, COL12A1, COL14A1, COL16A1, COL21A1, COL4A1, COL4A2, COL5A2, COL6A1, COL6A2, COL6A3, COL8A1, COL8A2, COL9A2, COL9A3, COLEC12, COLGALT2, COMMD2, COMMD3, COMT, COPA, COPB1, COPG1, COPRS, COPS2, CORO1C, CORO2B, COX20, COX4I1, COX5B, COX6A1, COX6B1, COX6C, COX7B, COX7C, COX8A, COXFA4, CPAMD8, CPE, CPSF6, CPXM2, CRABP1, CREBRF, CREG1, CRELD1, CRIM1, CRISPLD1, CRISPLD2, CRMP1, CRYL1, CSDE1, CSE1L, CSNK1D, CSNK1E, CSNK1G2, CSPG5, CSRP1, CTCF, CTNNA1, CTNNAL1, CTNNBIP1, CTSD, CTSF, CTSH, CTSK, CTSV, CUBN, CUL3, CUL4A, CUTA, CUX1, CWC22, CXCL12, CYB5A, CYB5R1, CYB5R3, CZIB, DAB2, DACT1, DACT3, DAD1, DAPK3, DBN1, DCLK1, DCN, DCT, DDR2, DDRGK1, DDT, DDX1, DDX21, DDX23, DDX6, DENR, DGCR6, DHRS13, DHX30, DHX38, DIPK1B, DNAJA1, DNAJB1, DNAJB2, DNAJB6, DNAJC1, DNAJC15, DNAJC3, DNASE2, DNMT1, DNTTIP2, DPP7, DPYSL2, DPYSL3, DSEL, DSP, DST, DTNA, DTWD1, DUSP1, DUT, DYNC1H1, DYNLL1, DYNLRB1, DYRK4, EAPP, ECE1, EDF1, EDIL3, EEA1, EEF1B2, EEF2, EFEMP1, EFNB1, EGFL6, EGLN3, EHBP1, EHD4, EIF1, EIF1AX, EIF2B3, EIF3A, EIF3B, EIF3D, EIF3E, EIF3F, EIF3H, EIF3K, EIF3L, EIF4A2, EIF4G1, EIF4G2, EIF4G3, EIF4H, EIF5, ELOB, EMC10, EMC9, EMID1, EMP2, ENAH, ENO1, ENPP2, EP300, EPAS1, EPB41L2, EPB41L3, EPRS1, EPS15, EPS8, EPS8L2, EPSTI1, ERBIN, ERCC1, ERG28, ESYT2, ETF1, ETFB, EVA1B, EVI5, EVL, EWSR1, EXTL2, F2R, FADS1, FADS3, FAHD2A, FAM107A, FAM107B, FAM114A1, FAM133B, FAM161A, FAM50A, FAP, FAT1, FAU, FBLN1, FBLN2, FBN1, FBXL5, FCGRT, FDPS, FEN1, FEZ1, FGFR1, FGFR2, FHL1, FHL2, FIS1, FKBP1B, FKBP2, FLNA, FLNB, FLNC, FLYWCH1, FNBP1, FNDC3B, FOLR1, FOS, FOXC1, FOXO3, FOXP1, FRMD4B, FRZB, FSTL1, FTSJ1, FUCA2, FXR1, FYN, FYTTD1, G6PD, GADD45GIP1, GALNT1, GALNT14, GANAB, GAP43, GAPDH, GAPVD1, GARS1, GAS1, GATAD2A, GCHFR, GDI2, GET3, GFPT1, GIPC1, GLRX, GLT8D2, GLTP, GLUL, GMDS, GNAI2, GNAI3, GNAS, GNB2, GNG11, GNGT1, GNL2, GNPNAT1, GNS, GOLGA4, GOLGB1, GOLIM4, GOLM2, GOLT1B, GOSR1, GOT2, GPBP1, GPC4, GPI, GPN1, GPNMB, GPR108, GPX3, GPX4, GPX8, GRB2, GRINA, GRN, GSTK1, GSTO1, GSTP1, GSX2, GTF2F1, GTF2F2, GYG1, GYPC, H1-2, H1-3, H4C3, HACD3, HADHB, HAGHL, HAUS2, HCFC1R1, HDAC2, HDLBP, HEBP1, HK2, HLA-A, HLA-B, HLA-C, HMGB2, HMGCS1, HMGN1, HMGN2, HMGN3, HNMT, HNRNPA1, HNRNPA3, HNRNPC, HNRNPD, HNRNPF, HNRNPK, HNRNPL, HNRNPM, HNRNPR, HNRNPU, HOMER2, HOMER3, HOOK3, HOXB2, HP1BP3, HPS4, HS6ST1, HSBP1, HSDL2, HSP90B1, HSPA1A, HSPA4, HSPA9, HSPB1, HSPB8, HSPG2, HTATSF1, HTRA1, HUWE1, HYOU1, IARS1, ICE1, ID1, ID3, IER5L, IFI16, IFI27L1, IFI27L2, IFI6, IFITM2, IFNAR1, IGBP1, IGF2, IGF2BP3, IGF2R, IGFBP3, IGFBP6, IGFBP7, IK, IL6ST, ILF3, IMPDH2, INSIG1, INSR, IPO5, IPO7, IPO9, IQGAP1, IRF1, ITGA3, ITGA6, ITGAE, ITGAV, ITGB1, ITGB4, ITGB5, ITIH5, ITM2B, ITSN1, IWS1, JAG1, JAK1, JCAD, JMJD1C, JMJD8, JTB, JUN, JUNB, JUP, KCNG1, KCTD10, KGD4, KHSRP, KIAA0232, KIF1A, KIF5B, KIFAP3, KLF10, KLF3, KLF5, KLF6, KLHL24, KMT5B, KRAS, KREMEN1, KRT18, KRT7, LAMA4, LAMB2, LAMC1, LAMP1, LAMP2, LAPTM4A, LASP1, LBR, LCN12, LGALS1, LGALS3BP, LGMN, LHFPL6, LHX2, LIMA1, LIMD1, LIMK2, LIMS1, LMAN1, LMAN2, LMNA, LMO7, LPP, LRATD1, LRIG3, LRP1, LRP2, LRP8, LRPAP1, LRPPRC, LRRC75A, LRRCC1, LRRFIP1, LRRN1, LSM14A, LSR, LTA4H, LTBP1, LTBP4, LUM, LUZP1, LYRM4, MACF1, MACO1, MAGED2, MAGEF1, MAN1A1, MAN1A2, MAP1A, MAP1B, MAP3K1, MAP3K13, MAP4, MAP4K4, MAP7, MAP7D3, MAP9, MAPK1, MAPKAPK3, MARCHF7, MATN2, MATR3, MBD2, MBP, MBTPS1, MCC, MCFD2, MCM6, MCRIP2, MDFI, ME1, MED13L, MED8, MEST, MET, METAP2, METRN, METRNL, METTL23, METTL9, MFGE8, MGLL, MGST1, MICAL2, MITF, MLLT11, MMP2, MORC3, MORF4L1, MORF4L2, MPC1, MPHOSPH10, MPRIP, MPZL1, MRAS, MRC2, MRE11, MRFAP1, MRGBP, MRPL14, MRPL17, MRPL27, MRPL28, MRPL44, MRPL51, MRPL54, MRPS15, MRPS35, MSANTD3, MSANTD4, MSH6, MSMO1, MSN, MSRA, MSRB2, MTCH1, MTDH, MTHFD1L, MUS81, MXRA5, MYCBP2, MYL12A, MYL12B, MYL5, MYL9, MYO1B, MYO1C, MYO5C, MYO9B, MYOF, MYRIP, N4BP2L1, N4BP2L2, NAA50, NAB1, NACA, NANOS1, NAP1L1, NAP1L4, NBEA, NBPF1, NCAM2, NCBP1, NCBP3, NCKAP1, NDEL1, NDRG2, NDUFA10, NDUFA5, NDUFB2, NDUFB4, NDUFS5, NDUFS7, NDUFV1, NECAP2, NELL2, NES, NET1, NF1, NFE2L3, NFIA, NFIC, NFKB1, NHERF2, NIBAN1, NIBAN2, NID1, NIFK, NIPBL, NKAIN4, NME4, NNMT, NOL10, NOL11, NOLC1, NONO, NOP10, NOP53, NPC2, NPFFR1, NPR3, NR1H2, NRP2, NSFL1C, NTMT1, NTRK2, NUAK1, NUCB2, NUCKS1, NUCLEOLIN, NUDCD2, NUMB, NUP153, NUP93, NUPR1, NUTF2, OAT, OAZ1, OBSCN, OCIAD1, OLFM2, OLFML2B, OLFML3, OPA1, OS9, OSBPL1A, OSBPL8, OST4, OTX2, OXA1L, P4HB, PA2G4, PABPC1, PABPN1, PACSIN3, PAG1, PAK1IP1, PAK3, PALMD, PALS2, PAM, PAPOLA, PARM1, PARP1, PARP9, PARVA, PAWR, PBX2, PCBP4, PCK2, PCLAF, PCM1, PCNP, PCOLCE2, PCP4, PDCD4, PDCD5, PDGFRB, PDIA3, PDIA4, PDIA6, PDLIM3, PDLIM5, PDLIM7, PDPN, PDXDC1, PDXK, PEAK1, PEBP1, PELO, PFDN5, PFKL, PFKM, PGD, PHAX, PHC2, PHF20, PHF20L1, PHGDH, PHLDA1, PHLDB1, PHYHIPL, PICALM, PIEZO2, PIK3R1, PIK3R3, PIN1, PITPNA, PJA2, PKDCC, PLAAT3, PLAGL1, PLCB4, PLCE1, PLD3, PLEC, PLEKHB1, PLIN2, PLIN3, PLK2, PLOD1, PLPBP, PLPP3, PLPP4, PLPP5, PLS3, PLTP, PLXDC2, PLXNB2, PLXND1, PMEL, PMP22, PNISR, PNMA1, PNPLA8, PNRC1, POFUT2, POGLUT3, POLR2A, POLR2F, PPA2, PPFIBP1, PPIB, PPID, PPP1R12A, PPP1R15B, PPP1R9A, PPP2R1A, PPP2R5A, PQBP1, PRC1, PRDM16, PRDM2, PRDX1, PRDX3, PRELP, PREPL, PRKCB, PRKDC, PRNP, PRP4K, PRPF3, PRPF8, PRRC2A, PRRC2C, PRRX2, PRSS23, PRSS33, PRXL2A, PSAP, PSMA3, PSMA4, PSMA7, PSMB7, PSMB8, PSMD1, PSMD12, PSMD6, PSME1, PTBP1, PTBP2, PTEN, PTGES2, PTGFRN, PTK2, PTK2B, PTMA, PTMS, PTN, PTOV1, PTPA, PTPRD, PTPRE, PTPRF, PTPRG, PTPRS, PTPRZ1, PUM3, PWWP3A, PXDC1, PXDN, QPRT, QSOX1, R3HDM4, RAB11FIP1, RAB1A, RAB27A, RAB31, RAB32, RAB4A, RAB7A, RAB8A, RACK1, RAD18, RAD21, RAI14, RALY, RANBP1, RANBP2, RARRES2, RASA1, RASSF4, RASSF8, RBFA, RBIS, RBM17, RBM25, RBM3, RBM47, RBP1, RBPJ, RBPMS, RDH5, RELN, RETREG2, REXO2, RFC1, RGL1, RGR, RGS5, RHOA, RIOK1, RIPK1, RLBP1, RMP64, RNASEH2C, RNASET2, RNF187, RNF216, RNPS1, ROBO1, ROCK1, ROCK2, RPL10A, RPL11, RPL13A, RPL18, RPL18A, RPL19, RPL23, RPL23A, RPL26, RPL29, RPL3, RPL31, RPL32, RPL34, RPL35A, RPL36, RPL36A, RPL37, RPL37A, RPL38, RPL39, RPL41, RPL5, RPL6, RPL7A, RPL7L1, RPL8, RPL9, RPLP1, RPLP2, RPN1, RPS10, RPS11, RPS12, RPS14, RPS15, RPS15A, RPS16, RPS19, RPS2, RPS20, RPS21, RPS23, RPS25, RPS26, RPS27, RPS27A, RPS29, RPS3, RPS3A, RPS4X, RPS5, RPS6, RPS7, RPS8, RPS9, RPSA, RRBP1, RRP1B, RSL1D1, RSPO3, RSU1, RTL8C, RUNX1T1, RWDD1, RYBP, S100A11, S100A13, SAE1, SAFB, SAP18, SATB1, SAV1, SBDS, SCAF11, SCAMP3, SCCPDH, SCD, SCFD1, SCG5, SCPEP1, SCRG1, SCRN1, SDC3, SDC4, SDCBP, SDF4, SDHA, SDHD, SEC14L1, SEC16A, SEC31A, SEC61B, SEC63, SEL1L, SELENOP, SELENOW, SEM1, SEMA6A, SEPTIN4, SEPTIN6, SEPTIN7, SEPTIN9, SERBP1, SERF2, SERPINA1, SERPINE3, SERPINF1, SERPING1, SERPINH1, SET, SETBP1, SETD2, SETD3, SETX, SF1, SF3A3, SF3B2, SF3B3, SFPQ, SFRP2, SFRP5, SFXN5, SH3BGRL3, SHANK2, SHISA5, SHOC2, SIK1, SIPA1L1, SIVA1, SIX3, SKIC3, SKIL, SLC19A1, SLC1A5, SLC20A2, SLC22A17, SLC23A2, SLC25A23, SLC25A39, SLC25A5, SLC25A6, SLC27A5, SLC29A4, SLC2A1, SLC2A12, SLC35G1, SLC39A12, SLC39A7, SLC3A2, SLC40A1, SLC45A2, SLC48A1, SLC4A2, SLC6A20, SLC7A2, SLC7A8, SLIT3, SLK, SLTM, SMAD5, SMAGP, SMARCA1, SMARCA2, SMARCA5, SMARCC1, SMC5, SMC6, SMCHD1, SMIM29, SMOC2, SNCA, SNF8, SNRNP200, SNRNP40, SNRPB2, SNTA1, SNTB1, SNW1, SNX3, SNX7, SNX9, SOBP, SOD3, SON, SORBS2, SORT1, SOSTDC1, SOX11, SOX6, SOX9, SP100, SPAG4, SPAG9, SPATA20, SPATS2, SPATS2L, SPECC1, SPEN, SPINT2, SPOCK1, SPTBN1, SQSTM1, SRP9, SRPX, SRSF10, SRSF3, SSB, SSR1, ST3GAL4, STARD3NL, STARD7, STIM2, STMN1, STRADB, STRIP2, STT3B, STX16, SUCO, SUGT1, SULT1A1, SUMO2, SUN2, SUPT16H, SUPT6H, SYF2, SYNCRIP, SYNE1, SYNE2, SYNGR1, SYNPO, SYT11, SYT17, SYTL2, TAB2, TACC1, TAF10, TAFA5, TAGLN2, TAX1BP1, TBC1D1, TBCA, TBL1X, TCEA1, TCEAL1, TCEAL4, TCF12, TCF4, TEAD1, TET1, TF, TFDP1, TGDS, TGFB1I1, TGOLN2, THBS1, THBS2, THOC2, THOC7, THRAP3, TIAM2, TIMP3, TJP2, TK1, TKT, TLCD4, TLE3, TLE5, TLN1, TM4SF1, TMA7, TMBIM6, TMCO1, TMED2, TMED3, TMEFF2, TMEM106C, TMEM132A, TMEM141, TMEM14C, TMEM151A, TMEM176B, TMEM178A, TMEM214, TMEM258, TMEM263, TMEM38A, TMEM43, TMEM45A, TMEM50A, TMEM59, TMEM64, TMEM69, TMEM87A, TMEM98, TNC, TNFRSF1A, TNNC1, TNS1, TOMM7, TOR1AIP2, TPD52L2, TPI1, TPM1, TPM3, TPM4, TPP2, TPR, TRABD, TRAF7, TRAK1, TRIM38, TRIP12, TRPS1, TSC22D1, TSPYL2, TTC3, TTYH1, TUFM, TUSC3, TUT4, TYMP, TYRP1, U2SURP, UACA, UBA1, UBA2, UBA52, UBAP2L, UBB, UBC, UBE2G2, UBE2I, UBE2Q1, UBFD1, UBL5, UBQLN1, UBR2, UBTF, UBXN1, UBXN4, UCHL1, UFD1, UNC119, UNC45A, UQCR10, UQCRB, UQCRH, URI1, USF2, USP1, USP10, USP7, USP9X, UTRN, UXT, VASP, VCP, VEGFB, VEPH1, VEZT, VGLL4, VIRMA, VOPP1, VPS13C, VPS13D, VPS51, VTA1, WAPL, WARS1, WASF1, WASF2, WDR13, WDR3, WDR43, WDR6, WFDC2, WNT2B, WWC1, WWTR1, XPC, XRCC6, XRN2, YBX1, YBX3, YEATS4, YIPF2, YIPF5, YLPM1, YPEL3, YTHDC1, YTHDF3, YWHAE, YWHAH, YWHAQ, ZBTB1, ZBTB20, ZC3H13, ZC3H15, ZC3H7A, ZDHHC24, ZDHHC4, ZEB1, ZEB2, ZFAND5, ZFC3H1, ZFR, ZMIZ1, ZMYM4, ZMYND11, ZNF106, ZNF148, ZNF207, ZNF428, ZNF536, ZNF638, ZNF814, ZNF92, ZSWIM6
Column: 41467_2022_31707_MOESM4_ESM.xlsx-Bulk_Comparison_-_AMD_vs_Contro-ensembl_gene_id
Caption: 3911 differentially expressed (DE) genes (Adjusted P value < 7.69 × 10−6) (Supplementary Data **2**)  Supplementary Data 2

Genes (1229): A2M, ABCC5, ABHD14A, ABHD2, ABRACL, ACBD6, ACLY, ACO2, ACTA2, ACTB, ACTG1, ACTG2, ACTN1, ADAMTS16, ADAMTSL1, ADAR, ADD1, ADD3, ADGRL2, AFAP1, AFF4, AGPAT5, AGRN, AHNAK, AHR, AIF1L, AIP, AKAP11, AKAP12, AKAP9, AKT2, ALDH1A1, ALDH9A1, ALDOA, AMD1, AMOT, AMOTL1, ANAPC5, ANGPTL2, ANKH, ANKIB1, ANKRD17, ANKRD36C, ANKRD37, ANTKMT, ANTXR1, ANXA1, ANXA2, ANXA5, ANXA7, AP2M1, AP2S1, AP3S1, APC, APCDD1, APLP2, APOC1, APOE, APP, AQP1, ARF1, ARF6, ARHGAP18, ARHGAP21, ARHGAP29, ARHGAP35, ARHGAP5, ARHGEF12, ARHGEF7, ARID5B, ARMCX2, ARPC2, ARPC5, ARPP19, ASAP1, ASH1L, ASMTL, ASPH, ASPN, ASRGL1, ASS1, ASXL1, ATF4, ATL3, ATN1, ATP1A1, ATP1A3, ATP5F1A, ATP5F1B, ATP5F1E, ATP5ME, ATP5MG, ATP5MJ, ATP6V1B2, ATP6V1C2, ATP6V1E1, ATP6V1G1, BAG1, BAG2, BAZ1B, BBLN, BCAM, BCAP29, BCAP31, BCL2L1, BCLAF1, BCR, BDH2, BDP1, BEX2, BEX4, BGN, BIRC6, BLOC1S1, BLTP1, BLVRB, BMP2, BMP7, BMS1, BOD1, BRD8, BSG, BTF3, BTG1, BZW1, C12orf76, C19orf53, C1R, C1S, C1orf54, C3, C5orf15, C6orf120, CACHD1, CADM1, CADM4, CALD1, CALM1, CALU, CAMSAP2, CANX, CAP2, CAPG, CAPRIN1, CARHSP1, CARNS1, CAT, CAV1, CAVIN1, CCDC28B, CCDC3, CCDC47, CCDC80, CCDC9B, CCN2, CCNL1, CD109, CD164, CD44, CD99, CDC27, CDC37, CDC42BPA, CDC42BPB, CDH11, CDK5RAP2, CDKN1B, CDR2, CDV3, CEBPG, CELF1, CEMIP, CENPB, CENPV, CEP350, CERS4, CFAP97, CFD, CGNL1, CHCHD1, CHCHD2, CHD2, CHD3, CHEK1, CHMP2A, CHRAC1, CHURC1, CIRBP, CITED2, CKAP4, CKAP5, CKB, CLDN1, CLDN11, CLIC4, CLINT1, CLIP1, CLPTM1, CLU, CNKSR3, CNN1, CNN2, CNN3, COA5, COL12A1, COL14A1, COL16A1, COL21A1, COL3A1, COL4A1, COL4A2, COL5A2, COL6A1, COL6A2, COL6A3, COL8A1, COL8A2, COL9A2, COL9A3, COLEC12, COLGALT2, COMT, COPA, COPB1, COPG1, COPS2, CORO1C, COX20, COX4I1, COX5B, COX6A1, COX6B1, COX6C, COX7B, COX7C, COX8A, COXFA4, CPAMD8, CPE, CRABP1, CREG1, CRELD1, CRISPLD2, CRYBG3, CSDE1, CSNK1E, CSNK1G3, CSPG5, CSRP1, CST3, CTNNA1, CTNNAL1, CTNNBIP1, CTSD, CTSF, CTSH, CTSK, CTSV, CUL3, CUL4A, CUTA, CWC22, CXCL12, CXCL14, CYB5R1, CYCS, CYP2W1, DAB2, DACT1, DACT3, DBN1, DCLK1, DCN, DCT, DCTN1, DDR2, DDRGK1, DDT, DDX17, DDX21, DDX6, DES, DGCR6, DIDO1, DIPK1B, DKK1, DKK2, DNAJB1, DNAJB6, DNAJC1, DNAJC15, DNTTIP2, DPP7, DPYSL2, DPYSL3, DSEL, DSP, DST, DTNA, DTWD1, DUSP1, DUT, DYNC1H1, DYNC2H1, DYNLRB1, EDIL3, EDN3, EEA1, EEF1B2, EFEMP1, EFNB1, EGFL6, EGLN3, EHBP1, EHMT1, EIF1, EIF1AX, EIF3A, EIF3B, EIF3F, EIF3K, EIF3L, EIF4A2, EIF4G1, EIF4G2, EIF4H, EIF5, ELMOD1, ELOB, EMC10, EMC9, EMP2, ENAH, ENO1, ENPP2, ENSA, EP300, EPB41L2, EPB41L3, EPRS1, EPS15, EPS8, EPS8L2, EPSTI1, ERBIN, ESYT2, ETF1, ETFB, EVA1B, EVL, EWSR1, F2R, FAM114A1, FAM161A, FAP, FAT1, FAU, FBLN1, FBLN2, FBN1, FBXL5, FGFR1, FHL1, FHL2, FIS1, FKBP1B, FKBP2, FLNA, FLNB, FLNC, FMR1, FN1, FNBP1, FNDC1, FNDC3B, FOS, FOXC1, FOXO3, FRMD4B, FRZB, FSTL1, FTH1, FTL, FYTTD1, GALNT1, GALNT14, GAP43, GAPDH, GAS1, GAS6, GAS7, GATAD2A, GCHFR, GDI2, GET3, GFPT1, GIPC1, GLT8D2, GLUL, GMPR2, GNA14, GNAI2, GNAI3, GNAS, GNG11, GNL2, GNPNAT1, GOLGA2, GOLGB1, GOLIM4, GOLM2, GOLT1B, GPC4, GPI, GPNMB, GPR108, GPX3, GPX4, GPX8, GRIA1, GRN, GSN, GSTO1, GSTP1, GSX2, GTF2F2, GTF2I, GTF3C1, GYG1, GYPC, H1-2, H1-3, H2AC20, H2BC12, H4C3, HADHB, HAGHL, HAT1, HDAC2, HDLBP, HK2, HLA-A, HLA-B, HLA-C, HMGCS1, HMGN1, HMGN2, HMGN3, HNMT, HNRNPA1, HNRNPA3, HNRNPC, HNRNPD, HNRNPM, HNRNPR, HNRNPU, HOMER2, HOMER3, HOOK3, HOXB2, HP1BP3, HSBP1, HSD17B1, HSP90AA1, HSP90AB1, HSP90B1, HSPA1A, HSPA1B, HSPA4, HSPA9, HSPB8, HSPD1, HTATSF1, HTRA1, HUWE1, HYOU1, IARS1, ICE1, ID3, IER5L, IFI16, IFI27L1, IFI27L2, IFI6, IFITM2, IFNAR1, IGF2, IGF2R, IGFBP2, IGFBP3, IGFBP5, IGFBP6, IGFBP7, IK, IL6ST, ILF3, IMPDH2, INSIG1, IPO5, IPO7, IQGAP1, IRF1, ITGA3, ITGA6, ITGAV, ITGB1, ITGB4, ITGB5, ITGB8, ITIH5, ITM2B, ITSN1, JAK1, JCAD, JMJD1C, JSRP1, JUN, JUNB, JUP, KAZN, KCTD10, KGD4, KIAA0232, KIAA1217, KIDINS220, KIF1A, KIF5B, KLF10, KLF3, KLF5, KLF6, KMT5B, KRAS, KREMEN1, KRT18, KRT7, LAMA4, LAMB2, LAMC1, LAMP1, LAPTM4A, LARS1, LASP1, LBR, LGALS1, LGALS3BP, LHFPL6, LHX2, LIMA1, LIMCH1, LIMK2, LIMS1, LMAN1, LMNA, LMO7, LPP, LRATD1, LRIG3, LRP1, LRP2, LRPAP1, LRPPRC, LRRC4B, LRRC75A, LRRN1, LRRN2, LSM14A, LSR, LTBP1, LUC7L3, LUM, LUZP1, LYRM4, MACF1, MAGED2, MAGEF1, MAN1A1, MAN1A2, MAN2A1, MAP1A, MAP1B, MAP3K13, MAP4, MAP4K4, MAP7D3, MAP9, MAPK1, MARCKSL1, MATR3, MBP, MBTPS1, MCC, MCFD2, MCRIP2, MDFI, ME1, MED13L, MED8, MEST, MET, METRN, METTL9, MFGE8, MGST1, MITF, MLLT11, MMP2, MORF4L1, MORF4L2, MOXD1, MPHOSPH10, MPRIP, MPZL1, MRAS, MRC2, MRE11, MRFAP1, MRPL17, MRPL27, MRPL51, MRPS15, MRPS21, MRPS25, MRPS28, MRPS35, MSH6, MSMO1, MSN, MSRA, MSRB2, MTDH, MTHFD1L, MUS81, MXRA5, MXRA7, MYCBP2, MYH9, MYL12A, MYL6, MYL9, MYO1B, MYO1C, MYO5C, MYO9B, MYOF, MYRIP, N4BP2L2, NAA50, NACA, NAP1L1, NBEA, NBEAL1, NBPF1, NCAM2, NCBP1, NCKAP1, NDEL1, NDUFA5, NDUFB2, NDUFB4, NDUFS7, NDUFV1, NELL2, NES, NET1, NF1, NFIA, NFIC, NFIX, NFKB1, NIBAN1, NIBAN2, NID1, NIN, NKAIN4, NKTR, NME4, NNAT, NNMT, NOL11, NOLC1, NONO, NOP10, NOP53, NOTCH2, NPC2, NPR3, NR1D2, NRP2, NSFL1C, NUCB2, NUCKS1, NUCLEOLIN, NUDCD2, NUP93, NUPR1, OAT, OAZ1, OBSCN, OCIAD1, OLFM2, OLFML2A, OLFML2B, OLFML3, OPA1, OS9, OSBPL1A, OSBPL8, OST4, OTX2, OXA1L, P4HB, PABPC1, PABPN1, PACSIN2, PAG1, PALMD, PAPOLA, PARP9, PARVA, PAWR, PCBP4, PCDH9, PCGF5, PCLAF, PCM1, PCNP, PCP4, PDCD4, PDCD5, PDE3A, PDIA3, PDIA4, PDIA6, PDLIM3, PDLIM7, PDPN, PDS5B, PDXK, PEAK1, PEBP1, PFDN5, PFKL, PFKM, PGD, PHAX, PHC2, PHF20, PHF20L1, PHF3, PHGDH, PHLDA1, PHYHIPL, PICALM, PID1, PIEZO2, PIH1D1, PIK3R1, PIN1, PITPNA, PJA2, PKDCC, PLAAT3, PLAGL1, PLCB4, PLEC, PLEKHA5, PLEKHB1, PLIN2, PLIN3, PLK2, PLOD1, PLPBP, PLPP3, PLPP4, PLS3, PLTP, PLXDC2, PMEL, PMP22, PNISR, PNMA1, PNPLA8, PNRC1, POFUT2, POGLUT3, POLR2F, PPFIA2, PPFIBP1, PPIB, PPP1R12A, PPP1R15B, PPP2R1A, PPP4R1, PRC1, PRDM2, PRDX1, PRDX3, PRELP, PRKDC, PRP4K, PRPF8, PRRC2B, PRRX2, PRSS23, PRSS33, PRXL2A, PSAP, PSMA3, PSMB8, PSMD12, PSME1, PTBP1, PTEN, PTGDS, PTK2, PTK2B, PTMA, PTMS, PTN, PTOV1, PTPA, PTPN13, PTPRE, PTPRF, PTPRG, PTTG1IP, PUM3, PXDC1, PXDN, PYCARD, QPRT, QSER1, RAB11FIP1, RAB27A, RAB31, RAB32, RAB7A, RACK1, RAD18, RAD21, RAI14, RANBP1, RANBP2, RARRES2, RASA3, RBBP7, RBFA, RBM25, RBM3, RBP1, RBPMS, RDH5, RELN, RESF1, REXO2, RFC1, RGL1, RGR, RGS5, RHOA, RHOQ, RIN2, RIPK1, RLBP1, RNF187, RNF216, RNPS1, ROBO1, ROCK1, ROCK2, RPL10A, RPL11, RPL12, RPL13, RPL13A, RPL14, RPL18, RPL18A, RPL19, RPL21, RPL23, RPL23A, RPL26, RPL27A, RPL28, RPL29, RPL31, RPL32, RPL34, RPL35A, RPL36, RPL36A, RPL36AL, RPL37, RPL37A, RPL38, RPL39, RPL41, RPL5, RPL6, RPL7A, RPL7L1, RPL8, RPL9, RPLP1, RPLP2, RPN1, RPRML, RPS10, RPS11, RPS12, RPS13, RPS14, RPS15, RPS15A, RPS16, RPS18, RPS19, RPS2, RPS20, RPS21, RPS23, RPS24, RPS25, RPS26, RPS27, RPS27A, RPS3, RPS3A, RPS4X, RPS6, RPS7, RPS8, RPS9, RPSA, RRBP1, RSL1D1, RSL24D1, RSPH9, RSPO3, RSU1, RTL8C, RUNX1T1, RWDD1, RYBP, S100A1, S100A11, SAMD11, SASH1, SAV1, SBDS, SCAF11, SCD, SCFD1, SCG5, SCRG1, SCRN1, SCUBE3, SDC2, SDC3, SDCBP, SDF4, SDHD, SEC31A, SEC61B, SEL1L, SELENOP, SELENOW, SEMA3C, SENP6, SEPTIN4, SEPTIN6, SEPTIN7, SERBP1, SERF2, SERINC1, SERPINA1, SERPINF1, SERPING1, SERPINH1, SETBP1, SETD2, SETX, SF3B2, SFPQ, SFRP1, SFRP2, SFRP5, SH3BGRL3, SH3BP5, SH3PXD2B, SHISA5, SHKBP1, SHOC2, SIPA1L1, SIVA1, SIX3, SKIC3, SKIL, SLC19A1, SLC1A5, SLC22A17, SLC25A23, SLC25A39, SLC25A5, SLC25A6, SLC29A4, SLC2A1, SLC35G1, SLC39A7, SLC3A2, SLC45A2, SLC48A1, SLC4A2, SLC6A20, SLC7A8, SLIT3, SLK, SMAD5, SMAGP, SMARCA1, SMARCA2, SMARCA5, SMC5, SMC6, SMCHD1, SMOC2, SNCA, SND1, SNTA1, SNU13, SNX7, SORBS2, SOX11, SOX6, SOX9, SP100, SPAG7, SPAG9, SPARC, SPATA20, SPATS2L, SPECC1, SPEN, SPINT2, SPOCK1, SPTAN1, SPTBN1, SRP9, SRPX, SRSF10, SRSF3, SRSF9, SSR1, SSR4, ST3GAL4, STARD3NL, STARD7, STAT2, STRADB, STRIP2, STT3B, SUCO, SULF1, SUMO2, SUPT16H, SUPT6H, SVEP1, SYF2, SYMPK, SYNCRIP, SYNE1, SYNE2, SYNGR1, SYNM, SYT17, TACC1, TAF15, TAGLN, TAGLN2, TAX1BP1, TBCA, TBL1X, TBL1XR1, TCEA1, TCEAL1, TCF12, TCF4, TEAD1, TET1, TF, TFDP1, TGDS, TGFB1I1, TGFB2, TGOLN2, THBS1, THBS2, THOC2, THRAP3, THSD4, TIMP2, TIMP3, TINAGL1, TK1, TKT, TLCD4, TLE5, TLN1, TM4SF1, TMA7, TMED2, TMED3, TMEFF2, TMEM106C, TMEM132A, TMEM141, TMEM14C, TMEM151A, TMEM176B, TMEM178A, TMEM258, TMEM263, TMEM38A, TMEM43, TMEM45A, TMEM59, TMEM87A, TMEM98, TMSB10, TMX4, TNC, TNNC1, TOMM20, TOMM7, TOP2B, TOR1AIP2, TPD52L2, TPI1, TPM1, TPM2, TPM3, TPM4, TPR, TRIM28, TRIM44, TRIP12, TRIR, TRPS1, TSC22D1, TSPAN13, TSPYL2, TTC3, TTYH1, TUBB4B, TUFM, TUT4, TYMP, TYMS, TYRP1, UBA1, UBA52, UBAP2L, UBB, UBC, UBE2E3, UBE4A, UBL5, UBQLN1, UBTF, UBXN1, UBXN4, UNC119, UQCR10, UQCRB, UQCRC1, UQCRH, URI1, USF2, USP1, USP7, USP9X, UXT, VEGFB, VEPH1, VIM, VIRMA, VPS13C, VPS51, VTA1, VWA1, WAPL, WARS1, WDR43, WDR6, WFDC2, WNT2B, WWC1, WWTR1, XPO1, YBX3, YIPF5, YTHDC1, YTHDF3, YWHAH, YWHAQ, ZBTB1, ZBTB20, ZC3H11A, ZC3H7A, ZDHHC4, ZEB1, ZFAND5, ZFC3H1, ZFX, ZMIZ1, ZMYM4, ZMYND11, ZNF106, ZNF148, ZNF185, ZNF428, ZNF536, ZNF638, ZNF814, ZNF92, ZNHIT3, ZSWIM6
Column: 41467_2022_31707_MOESM4_ESM.xlsx-Sheet8-gene_name
Caption: 3911 differentially expressed (DE) genes (Adjusted P value < 7.69 × 10−6) (Supplementary Data **2**)  Supplementary Data 2

Genes (1227): A2M, ABCC5, ABHD14A, ABHD2, ABRACL, ACLY, ACO2, ACTA2, ACTB, ACTG1, ACTG2, ACTN1, ADAMTS16, ADAMTSL1, ADAR, ADD1, ADD3, ADGRL2, AFAP1, AFF4, AGPAT5, AGRN, AHNAK, AHR, AIF1L, AIP, AKAP11, AKAP12, AKAP9, AKT2, ALDH1A1, ALDH9A1, ALDOA, AMD1, AMOT, AMOTL1, ANAPC5, ANGPTL2, ANKH, ANKIB1, ANKRD17, ANKRD36C, ANKRD37, ANTKMT, ANTXR1, ANXA1, ANXA2, ANXA5, ANXA7, AP2M1, AP2S1, AP3S1, APC, APCDD1, APLP2, APOC1, APOE, APP, AQP1, ARF1, ARF6, ARHGAP18, ARHGAP21, ARHGAP29, ARHGAP35, ARHGAP5, ARHGEF12, ARHGEF7, ARID5B, ARMCX2, ARPC2, ARPC5, ARPP19, ASAP1, ASH1L, ASMTL, ASPH, ASPN, ASRGL1, ASS1, ASXL1, ATF4, ATL3, ATN1, ATP1A1, ATP1A3, ATP5F1A, ATP5F1B, ATP5F1E, ATP5ME, ATP5MG, ATP5MJ, ATP6V1B2, ATP6V1C2, ATP6V1E1, ATP6V1G1, B4GAT1, BAG1, BAG2, BAZ1B, BBLN, BCAM, BCAP29, BCAP31, BCL2L1, BCLAF1, BCR, BDH2, BDP1, BEX2, BEX4, BGN, BIRC6, BLOC1S1, BLTP1, BLVRB, BMP2, BMP7, BMS1, BOD1, BRD8, BSG, BTF3, BTG1, BZW1, C12orf76, C19orf53, C1R, C1S, C1orf54, C3, C5orf15, C6orf120, CACHD1, CADM1, CADM4, CALD1, CALM1, CALU, CAMSAP2, CANX, CAP2, CAPG, CAPRIN1, CARHSP1, CARNS1, CAT, CAV1, CAVIN1, CCDC28B, CCDC3, CCDC47, CCDC80, CCDC9B, CCN2, CCN3, CCNL1, CD109, CD164, CD44, CD99, CDC27, CDC37, CDC42BPA, CDC42BPB, CDH11, CDK5RAP2, CDKN1B, CDR2, CDV3, CEBPG, CELF1, CEMIP, CENPB, CENPV, CEP350, CERS4, CFAP97, CFD, CGNL1, CHCHD1, CHCHD2, CHD2, CHD3, CHEK1, CHMP2A, CHRAC1, CHURC1, CIRBP, CITED2, CKAP4, CKAP5, CKB, CLDN1, CLDN11, CLIC4, CLINT1, CLIP1, CLPTM1, CLU, CNKSR3, CNN1, CNN2, CNN3, COA5, COL12A1, COL14A1, COL16A1, COL21A1, COL3A1, COL4A1, COL4A2, COL5A2, COL6A1, COL6A2, COL6A3, COL8A1, COL8A2, COL9A2, COL9A3, COLEC12, COLGALT2, COMT, COPA, COPB1, COPG1, COPS2, CORO1C, COX20, COX4I1, COX5B, COX6A1, COX6B1, COX6C, COX7B, COX7C, COX8A, COXFA4, CPAMD8, CPE, CRABP1, CREG1, CRELD1, CRISPLD2, CSDE1, CSNK1E, CSNK1G3, CSPG5, CSRP1, CST3, CTNNA1, CTNNAL1, CTNNBIP1, CTSD, CTSF, CTSH, CTSK, CTSV, CUL3, CUL4A, CUTA, CWC22, CXCL12, CXCL14, CYB5R1, CYCS, CYP2W1, DAB2, DACT1, DACT3, DBN1, DCLK1, DCN, DCT, DCTN1, DDR2, DDRGK1, DDT, DDX17, DDX21, DDX6, DES, DGCR6, DIDO1, DIPK1B, DKK1, DKK2, DNAJB1, DNAJB6, DNAJC1, DNAJC15, DNTTIP2, DPP7, DPYSL2, DPYSL3, DSEL, DSP, DST, DTNA, DTWD1, DUSP1, DUT, DYNC1H1, DYNC2H1, DYNLRB1, EDIL3, EDN3, EEA1, EEF1B2, EFEMP1, EFNB1, EGFL6, EGLN3, EHBP1, EHMT1, EIF1, EIF1AX, EIF3A, EIF3B, EIF3F, EIF3K, EIF3L, EIF4A2, EIF4G1, EIF4G2, EIF4H, EIF5, ELMOD1, ELOB, EMC10, EMC9, EMP2, ENAH, ENO1, ENPP2, ENSA, EP300, EPB41L2, EPB41L3, EPRS1, EPS15, EPS8, EPS8L2, EPSTI1, ERBIN, ESYT2, ETF1, ETFB, EVA1B, EVL, EWSR1, F2R, FAM114A1, FAM161A, FAP, FAT1, FAU, FBLN1, FBLN2, FBN1, FBXL5, FGFR1, FHL1, FHL2, FIS1, FKBP1B, FKBP2, FLNA, FLNB, FLNC, FMR1, FN1, FNBP1, FNDC1, FNDC3B, FOS, FOXC1, FOXO3, FRMD4B, FRZB, FSTL1, FTH1, FTL, FYTTD1, GALNT1, GALNT14, GAP43, GAPDH, GARS1, GAS1, GAS6, GAS7, GATAD2A, GCHFR, GDI2, GET3, GFPT1, GIPC1, GLT8D2, GLUL, GMPR2, GNA14, GNAI2, GNAI3, GNAS, GNG11, GNL2, GNPNAT1, GOLGA2, GOLGB1, GOLIM4, GOLM2, GOLT1B, GPC4, GPI, GPNMB, GPR108, GPX3, GPX4, GPX8, GRIA1, GRN, GSN, GSTO1, GSTP1, GSX2, GTF2F2, GTF3C1, GYG1, GYPC, H1-2, H1-3, H2AC20, H2BC12, H4C3, HADHB, HAGHL, HAT1, HDAC2, HDLBP, HK2, HLA-A, HLA-B, HLA-C, HMGCS1, HMGN1, HMGN2, HMGN3, HNMT, HNRNPA1, HNRNPA3, HNRNPC, HNRNPD, HNRNPM, HNRNPR, HNRNPU, HOMER2, HOMER3, HOOK3, HOXB2, HP1BP3, HSBP1, HSD17B1, HSP90AA1, HSP90AB1, HSP90B1, HSPA1A, HSPA1B, HSPA4, HSPA9, HSPB8, HSPD1, HTATSF1, HTRA1, HUWE1, HYOU1, IARS1, ICE1, ID3, IER5L, IFI16, IFI27L1, IFI27L2, IFI6, IFITM2, IFNAR1, IGF2, IGF2R, IGFBP2, IGFBP3, IGFBP5, IGFBP6, IGFBP7, IK, IL6ST, ILF3, IMPDH2, INSIG1, IPO5, IPO7, IQGAP1, IRF1, ITGA3, ITGA6, ITGAV, ITGB1, ITGB4, ITGB5, ITGB8, ITIH5, ITM2B, ITSN1, JAK1, JCAD, JMJD1C, JSRP1, JUN, JUNB, JUP, KAZN, KCTD10, KGD4, KIAA0232, KIAA1217, KIDINS220, KIF1A, KIF5B, KLF10, KLF3, KLF5, KLF6, KMT5B, KRAS, KREMEN1, KRT18, KRT7, LAMA4, LAMB2, LAMC1, LAMP1, LAPTM4A, LARS1, LASP1, LBR, LGALS1, LGALS3BP, LHFPL6, LHX2, LIMA1, LIMCH1, LIMK2, LIMS1, LMAN1, LMNA, LMO7, LPP, LRATD1, LRIG3, LRP1, LRP2, LRPAP1, LRPPRC, LRRC4B, LRRC75A, LRRN1, LRRN2, LSM14A, LSR, LTBP1, LUC7L3, LUM, LUZP1, LYRM4, MACF1, MAGED2, MAGEF1, MAN1A1, MAN1A2, MAN2A1, MAP1A, MAP1B, MAP3K13, MAP4, MAP4K4, MAP7D3, MAP9, MAPK1, MARCHF1, MARCHF7, MARCKSL1, MATR3, MBP, MBTPS1, MCC, MCFD2, MCRIP2, MDFI, ME1, MED13L, MED8, MEST, MET, METRN, METTL9, MFGE8, MGST1, MITF, MLLT11, MMP2, MORF4L1, MORF4L2, MOXD1, MPHOSPH10, MPRIP, MPZL1, MRAS, MRC2, MRE11, MRFAP1, MRPL17, MRPL27, MRPL51, MRPS15, MRPS25, MRPS28, MRPS35, MSH6, MSMO1, MSN, MSRA, MSRB2, MTDH, MTHFD1L, MUS81, MXRA5, MXRA7, MYCBP2, MYH9, MYL12A, MYL6, MYL9, MYO1B, MYO1C, MYO5C, MYO9B, MYOF, MYRIP, N4BP2L2, NAA50, NACA, NAP1L1, NBEA, NBEAL1, NBPF1, NCAM2, NCBP1, NCKAP1, NDEL1, NDUFA5, NDUFB2, NDUFB4, NDUFS7, NDUFV1, NELL2, NES, NET1, NF1, NFIA, NFIC, NFIX, NFKB1, NIBAN1, NIBAN2, NID1, NIN, NKAIN4, NKTR, NME4, NNAT, NNMT, NOL11, NOLC1, NONO, NOP10, NOP53, NOTCH2, NPC2, NPR3, NR1D2, NRP2, NSFL1C, NUCB2, NUCKS1, NUCLEOLIN, NUDCD2, NUP93, NUPR1, OAT, OAZ1, OBSCN, OCIAD1, OLFM2, OLFML2A, OLFML2B, OLFML3, OPA1, OS9, OSBPL1A, OSBPL8, OST4, OTX2, OXA1L, P4HB, PABPC1, PABPN1, PACSIN2, PAG1, PALMD, PAPOLA, PARP9, PARVA, PAWR, PCBP4, PCDH9, PCGF5, PCLAF, PCM1, PCNP, PCP4, PDCD4, PDCD5, PDE3A, PDIA3, PDIA4, PDIA6, PDLIM3, PDLIM7, PDPN, PDS5B, PDXK, PEAK1, PEBP1, PFDN5, PFKL, PFKM, PGD, PHAX, PHC2, PHF20, PHF20L1, PHF3, PHGDH, PHLDA1, PHYHIPL, PICALM, PID1, PIEZO2, PIH1D1, PIK3R1, PIN1, PITPNA, PJA2, PKDCC, PLAAT3, PLAGL1, PLCB4, PLEC, PLEKHA5, PLEKHB1, PLIN2, PLIN3, PLK2, PLOD1, PLPBP, PLPP3, PLPP4, PLS3, PLTP, PLXDC2, PMEL, PMP22, PNISR, PNMA1, PNPLA8, PNRC1, POFUT2, POGLUT3, POLR2F, PPFIA2, PPFIBP1, PPIB, PPP1R12A, PPP1R15B, PPP2R1A, PPP4R1, PRC1, PRDM2, PRDX1, PRDX3, PRELP, PRKDC, PRP4K, PRPF8, PRRX2, PRSS23, PRSS33, PRXL2A, PSAP, PSMA3, PSMB8, PSMD12, PSME1, PTBP1, PTEN, PTGDS, PTK2, PTK2B, PTMA, PTMS, PTN, PTOV1, PTPA, PTPN13, PTPRE, PTPRF, PTPRG, PTTG1IP, PUM3, PXDC1, PXDN, PYCARD, QPRT, QSER1, RAB11FIP1, RAB27A, RAB31, RAB32, RAB7A, RACK1, RAD18, RAD21, RAI14, RANBP1, RANBP2, RARRES2, RASA3, RBBP7, RBFA, RBM25, RBM3, RBP1, RBPMS, RDH5, RELN, RESF1, REXO2, RFC1, RGL1, RGR, RGS5, RHOA, RHOQ, RIN2, RIPK1, RLBP1, RNF187, RNF216, RNPS1, ROBO1, ROCK1, ROCK2, RPL10A, RPL11, RPL12, RPL13, RPL13A, RPL14, RPL18, RPL18A, RPL19, RPL21, RPL23, RPL23A, RPL26, RPL27A, RPL28, RPL29, RPL31, RPL32, RPL34, RPL35A, RPL36, RPL36A, RPL36AL, RPL37, RPL37A, RPL38, RPL39, RPL41, RPL5, RPL6, RPL7A, RPL7L1, RPL8, RPL9, RPLP1, RPLP2, RPN1, RPRML, RPS10, RPS11, RPS12, RPS13, RPS14, RPS15, RPS15A, RPS16, RPS18, RPS19, RPS2, RPS20, RPS21, RPS23, RPS24, RPS25, RPS26, RPS27, RPS27A, RPS3, RPS3A, RPS4X, RPS6, RPS7, RPS8, RPS9, RPSA, RRBP1, RSL1D1, RSL24D1, RSPH9, RSPO3, RSU1, RTL8C, RUNX1T1, RWDD1, RYBP, S100A1, S100A11, SAMD11, SASH1, SAV1, SBDS, SCAF11, SCD, SCFD1, SCG5, SCRG1, SCRN1, SCUBE3, SDC2, SDC3, SDCBP, SDF4, SDHD, SEC31A, SEC61B, SEL1L, SELENOP, SELENOW, SEMA3C, SENP6, SEPTIN4, SEPTIN6, SEPTIN7, SERBP1, SERF2, SERINC1, SERPINA1, SERPINF1, SERPING1, SERPINH1, SETBP1, SETD2, SETX, SF3B2, SFPQ, SFRP1, SFRP2, SFRP5, SH3BGRL3, SH3BP5, SH3PXD2B, SHISA5, SHKBP1, SHOC2, SIPA1L1, SIVA1, SIX3, SKIC3, SKIL, SLC19A1, SLC1A5, SLC22A17, SLC25A23, SLC25A39, SLC25A5, SLC25A6, SLC29A4, SLC2A1, SLC35G1, SLC39A7, SLC3A2, SLC45A2, SLC48A1, SLC4A2, SLC6A20, SLC7A8, SLIT3, SLK, SMAD5, SMAGP, SMARCA1, SMARCA2, SMARCA5, SMC5, SMC6, SMCHD1, SMOC2, SNCA, SND1, SNTA1, SNU13, SNX7, SORBS2, SOX11, SOX6, SOX9, SP100, SPAG7, SPAG9, SPARC, SPATA20, SPATS2L, SPECC1, SPEN, SPINT2, SPOCK1, SPTAN1, SPTBN1, SRP9, SRPX, SRSF10, SRSF3, SRSF9, SSR1, SSR4, ST3GAL4, STARD3NL, STARD7, STAT2, STRADB, STRIP2, STT3B, SUCO, SULF1, SUMO2, SUPT16H, SUPT6H, SVEP1, SYF2, SYMPK, SYNCRIP, SYNE1, SYNE2, SYNGR1, SYNM, SYT17, TACC1, TAGLN, TAGLN2, TAX1BP1, TBCA, TBL1X, TBL1XR1, TCEA1, TCEAL1, TCF12, TCF4, TEAD1, TET1, TF, TFDP1, TGDS, TGFB1I1, TGFB2, TGOLN2, THBS1, THBS2, THOC2, THRAP3, THSD4, TIMP2, TIMP3, TINAGL1, TK1, TKT, TLCD4, TLE5, TLN1, TM4SF1, TMA7, TMED2, TMED3, TMEFF2, TMEM106C, TMEM132A, TMEM141, TMEM14C, TMEM151A, TMEM176B, TMEM178A, TMEM258, TMEM263, TMEM38A, TMEM43, TMEM45A, TMEM59, TMEM87A, TMEM98, TMSB10, TMX4, TNC, TNNC1, TOMM20, TOMM7, TOP2B, TOR1AIP2, TPD52L2, TPI1, TPM1, TPM2, TPM3, TPM4, TPR, TRIM28, TRIM44, TRIP12, TRIR, TRPS1, TSC22D1, TSPAN13, TSPYL2, TTC3, TTYH1, TUBB4B, TUFM, TUT4, TYMP, TYMS, TYRP1, UBA1, UBA52, UBAP2L, UBB, UBC, UBE2E3, UBE4A, UBL5, UBQLN1, UBTF, UBXN1, UBXN4, UNC119, UQCR10, UQCRB, UQCRC1, UQCRH, URI1, USF2, USP1, USP7, USP9X, UXT, VEGFB, VEPH1, VIM, VIRMA, VPS13C, VPS51, VTA1, VWA1, WAPL, WARS1, WDR43, WDR6, WFDC2, WNT2B, WWC1, WWTR1, XPO1, YBX3, YIPF5, YTHDC1, YTHDF3, YWHAH, YWHAQ, ZBTB1, ZBTB20, ZC3H11A, ZC3H7A, ZDHHC4, ZEB1, ZFAND5, ZFC3H1, ZFX, ZMIZ1, ZMYM4, ZMYND11, ZNF106, ZNF148, ZNF185, ZNF428, ZNF536, ZNF638, ZNF814, ZNF92, ZSWIM6
Column: 41467_2022_31707_MOESM4_ESM.xlsx-Sheet8-ensembl_gene_id
Caption: 3911 differentially expressed (DE) genes (Adjusted P value < 7.69 × 10−6) (Supplementary Data **2**)  Supplementary Data 2

Paper: PMC9325891 (part 2 of 3)
